Paper: PMC11007129
Source: Rummagene, which extracts columns of genes from supplementary tables. Genes are given as human symbols even where the study used another organism, and not in the table's order.

Column: Table_1.docx-1-Gene
Genes (6): IL17A, IRF4, IL9, IL22, IL4, IL10
